Paper: PMC2858362
Gene lists read by software from the paper's tables and supplementary files (Rummagene). Names were converted to human gene symbols, whatever the organism studied; row order is not kept.

Column: v1.xml-Table_3-Type
Genes (9): MMP10, MMP12, MMP13, MMP2, MMP20, MMP24, MMP3, MMP7, MMP9
